Source: Rummagene, which extracts columns of genes from supplementary tables. Genes are given as human symbols even where the study used another organism, and not in the table's order.

Genes (6): KDR, HDAC9, AXL, BCL2, CHEK1, EZH2
Column: fgene-11-00281.nxml--Proposed_intervention

Paper: PMC7121227
